Paper: PMC4279415
Gene lists read by software from the paper's tables and supplementary files (Rummagene). Names were converted to human gene symbols, whatever the organism studied; row order is not kept.

Column: oncotarget-05-10854.pdf-1-TIMP3
Genes (25): CDKN2B FBLN5 TPM1 SRPX2 GLIPR1 POSTN RGS4 TNFAIP6 SH3PXD2A LRRC32 MICAL2 IGFBP3 ADAM12 NOX4 LTBP2 TSPAN2 TGFB1 PLN LOX CILP MRAS COL5A2 COMP ENC1 FN1

Column: oncotarget-05-10854.pdf-3-FAM101B
Genes (8): CST1 AMIGO2 PXDN KLK3 PRICKLE1 EGR2 CP CTHRC1

Column: oncotarget-05-10854.pdf-4-UGT2B17
Genes (16): AMD1 GDAP2 PTBP2 MYC ANK3 LTN1 CEMIP SVEP1 SLC4A4 SLC25A17 MTMR4 CFHR1 PAXBP1 FAM111A MAPRE2 JAG1

Column: oncotarget-05-10854.pdf-5-ELN
Genes (29): MICAL2 PLN FZD8 PLOD2 LOXL2 CDKN2B VCAN IGFBP3 LTBP2 EGR2 CILP MAP3K7CL TSPAN2 FN1 GSTA2 SERPINE2 AGT TSPAN13 TIMP3 POSTN ADAM12 PMEPA1 TNFAIP6 ENC1 NOX4 ELN COMP MRAS SH3PXD2A

Column: oncotarget-05-10854.pdf-6-LOX
Genes (6): COL4A1 CRLF1 LAMP5 MRAP2 NUAK1 RGS4

Column: oncotarget-05-10854.pdf-7-ADH1C
Genes (25): EPAS1 TNXB CEMIP ALDH1A1 ZFP36L2 CLDN11 HAS3 SECTM1 NR2F1 DEPP1 SLC40A1 TFPI VCAM1 SMPDL3A DHRS3 NABP1 COLEC12 ADH1A ANO1 SELENOP KCNJ2 BAMBI HSD17B2 ADAMTS5 MAN1C1

Column: oncotarget-05-10854.pdf-8-CDKN1C
Genes (11): IGFBP5 ANO1 ADAMTS1 TMTC1 SBSPON TMEM176A PDE5A PTN STOM ANGPT1 TMEM176B

Column: oncotarget-05-10854.nxml--Gene
Caption: genes include ADH1C, ADH1A, ALDH1A1, VCAM1, HSD17β2, SMPDL3A, ZFP36L2, SECTM1, ADAMTS5, NR2F1 etc. (Table **2b**)  Most down-regulated genes in LNCaP-TGF-β1(a) cell conditioned media treated HPS19I cells (microarray)ADH1CADH1AKIAA1199ALDH1A1VCAM1HSD17B2SMPDL3AZFP36L2SECTM1ADAMTS5C10orf10NR2F1DHRS3SLC40A1BAMBIKCNJ2OBFC2ATNXBMAN1C1HAS3EPAS1COLEC12CLDN11SEPP1TFPIANO1CDKN1CPDE5ASTOMPTNC8orf84TMEM176AANGPT1IGFBP5TMEM176BTMTC1ADAMTS1
Genes (37): EPAS1 ANO1 PDE5A SELENOP NR2F1 DHRS3 CLDN11 ADH1A HAS3 ADAMTS1 PTN ADAMTS5 SECTM1 ALDH1A1 IGFBP5 MAN1C1 NABP1 COLEC12 SLC40A1 BAMBI DEPP1 TNXB CEMIP TMEM176B STOM CDKN1C TMTC1 TMEM176A ANGPT1 ZFP36L2 ADH1C VCAM1 SMPDL3A TFPI SBSPON HSD17B2 KCNJ2
